Gene lists read by software from the paper's tables and supplementary files (Rummagene). Names were converted to human gene symbols, whatever the organism studied; row order is not kept.

Genes (10): AURKB, IL6, CCNA2, TOP2A, CENPA, PLK1, CCNB1, INS, CDC6, RAD51
Column: fonc-09-00368.nxml--Gene
Caption: 1 (RAD51), cell division control protein 6 homolog (CDC6), and polo-like kinase 1 (PLK1) (**Table 1**)  The 10 most important DEGs identified from topology analysis of the PPI networkTOP2AINSIL6CCNB1CENPACCNA2AURKBRAD51CDC6PLK1

Paper: PMC6533882
